Paper: PMC10873328
Source: Rummagene, which extracts columns of genes from supplementary tables. Genes are given as human symbols even where the study used another organism, and not in the table's order.

Column: 41598_2024_53854_MOESM1_ESM.docx-0-id
Genes (6): GPC1, ANGPTL4, TGM2, TGFBI, CDKN1B, AKAP12
